Source: Rummagene, which extracts columns of genes from supplementary tables. Genes are given as human symbols even where the study used another organism, and not in the table's order.

Genes (5): C4A, C3, C6, C7, C5
Column: jcm-13-06072.nxml-Table_2-Level_of_Injury

Paper: PMC11509003
